Paper: PMC3246779
Gene lists read by software from the paper's tables and supplementary files (Rummagene). Names were converted to human gene symbols, whatever the organism studied; row order is not kept.

Column: JTM2011-923943.nxml--Unnamed_0
Caption: a complete table of polymorphisms associated with leprosy types according to WHO classification, see **Table 1**  Polymorphisms as predictors of leprosy clinical status and associated reactions. Most common human genetic polymorphisms irrespective of its ethnic origin [8, 21–31]. PB, paucibacillary; MB, multibacillary; RR, reversal reaction; ENL, erythema nodosum leprosum. Susceptibility alleles/genotypes/haplotypes are underlined, protection alleles/genotypes/haplotypes are not. (+), NS; associated but polymorphisms not specified; Ht, haplotypeGene17q21-25C13orf31/CCDC122C3C4AC4BCFBCOL3A1CR1CTLA4DEFB1FCN2HLAHSPA1IFNGIL-4IL-10IL12BIL-12RB2KIRLAMA2LRRK2LTALTA4HMBL2MICA/MICBMRC1NOD2PACRGPARK2RIPK2SLC11A1TAPTIRAPTLR1TLR2TLR4TNFAVDR
Genes (30): VDR, C4B, CR1, LTA4H, MRC1, SLC11A1, C3, TLR4, DEFB1, TNF, LRRK2, CFB, IL10, C4A, TIRAP, IL12B, PRKN, IL4, CTLA4, PACRG, NOD2, LAMA2, LTA, TLR2, COL3A1, IFNG, FCN2, TLR1, MBL2, RIPK2

Column: JTM2011-923943.pdf-0-Gene
Genes (13): PRKN, PACRG, LTA, MRC1, TIRAP, RIPK2, TLR4, NOD2, MBL2, TLR2, LTA4H, SLC11A1, TLR1
